Paper: PMC9687074
Source: Rummagene, which extracts columns of genes from supplementary tables. Genes are given as human symbols even where the study used another organism, and not in the table's order.

Column: animals-12-03101.pdf-2-Unnamed_0
Genes (5): GAPDH, ATP2B1, TRPV6, SLC8A1, VDR
